Paper: PMC4907058
Source: Rummagene, which extracts columns of genes from supplementary tables. Genes are given as human symbols even where the study used another organism, and not in the table's order.

Column: CJP2-2-080-s005.xls-suptab1_csv-Unnamed_1
Caption: Supplementary Table S1  Click here for additional data file
Genes (231): AADAT AASS ABCA10 ABCA9 ACADL ACMSD ACOT12 ACSM3 ACTA2 ADAM28 ADAMDEC1 ADGRG7 AGXT2 AKR1D1 ALDH6A1 ALDH8A1 ALOX5 ALOX5AP AMDHD1 ANGPTL1 ANTXR1 APOA1 APOA5 APOF AREG ARHGEF26 ART4 BACE2 BCHE BCO2 BIRC3 BMP10 C1QTNF3 C6 C7 C8A C8B C9 CCDC170 CCDC68 CCDC80 CCL2 CCL20 CD200 CD44 CD5L CDH11 CDH6 CENPF CHST11 CLEC1B CLEC4M CLTRN CNGA1 COL1A1 COL1A2 COL3A1 COL6A3 COLEC10 CPED1 CRHBP CTH CXCL12 CXCL14 CXCL2 CXCL8 CYP2C18 CYP2C19 CYP39A1 CYP4A22 CYP4X1 DCN DHRS1 DNAH6 DNASE1L3 DSEL DYNC1I1 EFEMP1 EFNA5 EHF ESR1 F11 FAM149A FAP FBLN5 FBP1 FCN3 FLNA FMOD FOXP2 FXYD1 FYB2 G6PD GBA3 GBP5 GBP7 GCGR GCH1 GEM GHR GLS2 GNA14 GNAO1 GNMT GRAMD1C GREM1 GXYLT2 GYS2 HAMP HAO2 HAVCR1 HGF HGFAC HHIP IDO2 IFIT1 IL18 IL1RAP IL2RG INMT ITGA2 KIF20A KLKB1 KMO LAPTM4B LCAT LHFPL2 LIFR LPA LRP12 LUM LXN MASP1 MBL2 MFSD2A MKI67 MMP2 MMP7 MMP9 MOGAT2 MOXD1 MYOF NAALADL2 NAT2 NCAPG NCF2 NKD1 NNMT NPY1R NQO1 OGDHL OIT3 OLFML2B OLR1 PAIP2B PBLD PCK1 PDE7B PGLYRP2 PHYHIPL PIK3C2G PKM PLAC8 PLAUR PLBD1 PLK1 PLP2 PLPPR1 PLSCR4 PLTP PMEPA1 POF1B PON3 POSTN PPARGC1A PROZ RARRES1 RDH16 REG3A RGSL1 RIDA S100A11 SDS SEL1L3 SELENOM SERPINA11 SERPINA4 SFRP4 SHBG SLAMF7 SLAMF8 SLC16A11 SLC19A3 SLC1A1 SLC22A1 SLC22A11 SLC25A15 SLC25A18 SLC25A47 SLC28A1 SLC34A2 SLC38A4 SLC46A3 SLC6A6 SLC71A2 SLC7A2 SPIC SPP1 STAB2 STEAP3 STEAP4 STMN2 SULF1 TDO2 TENM1 TGFB2 THBS1 THBS2 THY1 TIMD4 TMEM45A TNC TOP2A UBD UGP2 UPP2 UROC1 VCAN WDR72 XDH ZG16
